Paper: PMC4368565
Gene lists read by software from the paper's tables and supplementary files (Rummagene). Names were converted to human gene symbols, whatever the organism studied; row order is not kept.

Column: pgen.1005064.s012.xlsx-S2-Unnamed_6
Caption: 8 were located in introns, 4 were antisense to genes and 1 was intergenic (**S2 Table**)  Genomic locations of novel miRNA hairpins described in the study.(XLSX)  Click here for additional data file
Genes (9): ZNF365, FPR3, SMC6, TMC8, ZBTB2, ITGAX, STAB1, ADAM8, WDFY4
